Paper: PMC6593690
Gene lists read by software from the paper's tables and supplementary files (Rummagene). Names were converted to human gene symbols, whatever the organism studied; row order is not kept.

Column: AGE-50-217-s004.xlsx-data_frame_bmYC_FC-Unnamed_7
Caption: of 189 transcripts were significantly differentially expressed between Yakutian cattle and Northern Finncattle (Table **S2**)  Table S2 Significantly differentially expressed genes between Yakutian cattle and Northern Finncattle  Click here for additional data file
Genes (145): ABCA1 ABCA13 ABCG1 ABHD15 ACHE ADAM28 ADAMDEC1 ADD2 ADORA3 ALAS2 ANKRD9 ARG1 ARL4C ASB2 ATP4B ATP5IF1 ATP6V0A4 B3GNT7 BATF2 BHLHE40 BTBD6 CA2 CACNB2 CAMK2N1 CCDC85C CCL24 CCL3 CCL4 CCL5 CD300LB CD96 CDC42EP2 CHST1 CHST12 CLNK CMKLR1 CNTN2 COL11A2 CTSW CUEDC1 CX3CR1 CXCR2 CXCR6 DCSTAMP DMTN DUSP26 ECM1 ENHO ENTPD1 EPB42 EPSTI1 EXTL1 FAM20A FBN1 FDFT1 FHAD1 FKBP4 FKBP5 FN1 GAS6 GAS7 GFI1B GLT1D1 GPR4 GREB1 GRK5 GZMB GZMM HBB HCST HEMGN HOPX HRH4 HSP90AB1 IDO1 IGFBP4 IGFBP7 IL12RB1 IL1R2 IRS2 KCNH8 KCTD12 KIAA0513 KIF1B KIR3DS1 KPNA7 KRT72 LRRC17 LRRC20 MAOA MAPK13 MARCO MPO MSC MT2A NCR1 NCR3 NKG7 NOS1AP NR2F6 NUDT16 OASL OLFM4 OSBP2 PDE2A PDK4 PGAP6 PGBD1 PIK3R6 PLEKHF1 POLR3K PRF1 PRKCG PTX3 RD3 RGS2 RPUSD4 RUNX3 S1PR5 SCN1B SCN2A SH2D2A SLAMF7 SLC16A9 SLC26A8 SLCO3A1 SMTNL1 SOD2 SVIL SYNGR4 SYT11 TANC1 TAP2 TBX21 TGM3 THBS1 TMEM205 TNF TNS2 TRIM56 TRPC5 TRPM6 VAMP5 WARS1 WDFY3

Column: AGE-50-217-s004.xlsx-data_frame_bmYC_FC-Unnamed_8
Genes (153): ABCA1 ABCA13 ABCG1 ABHD15 ACHE ADAM28 ADAMDEC1 ADD2 ADGRG1 ADORA3 ALAS2 ANKRD9 ARG1 ARL4C ASB2 ATP4B ATP5IF1 ATP6V0A4 B3GNT7 BATF2 BHLHE40 BST2 BTBD6 CA2 CACNB2 CAMK2N1 CCDC85C CCL24 CCL3 CCL4L2 CCL5 CD300LB CD96 CDC42EP2 CHST1 CHST12 CLNK CMA1 CMKLR1 CNTN2 COL11A2 CTSW CUEDC1 CX3CR1 CXCR1 CXCR6 DCSTAMP DMTN DUSP26 ECM1 ENHO EPB42 EPSTI1 EXTL1 FAM111A FAM20A FBN1 FDFT1 FHAD1 FKBP4 FKBP5 FN1 GAS6 GAS7 GBP6 GBP7 GFI1B GLT1D1 GNLY GP6 GPR4 GREB1 GRK5 GZMB GZMH GZMM HBA2 HBB HCST HEMGN HOPX HRH4 IDO1 IGFBP4 IGFBP7 IL12RB1 IL1R2 IRS2 KCNH8 KCTD12 KIAA0513 KIF1B KPNA7 KRT72 LILRB4 LRRC17 LRRC20 MAOA MAPK13 MARCO MPO MSC MT1G MYADM NCR1 NCR3 NKG7 NOS1AP NUDT16 OASL OLFM4 OSBP2 PDE2A PDK4 PGAP6 PGBD1 PIK3R6 PLEKHF1 POLR3K PRF1 PRKCG PTX3 RD3 RGS2 RPUSD4 RUNX3 S1PR5 SCN1B SERPINA3 SH2D2A SLAMF7 SLC16A9 SLC26A8 SLCO3A1 SMTNL1 SNX13 STARD9 SVIL SYNGR4 SYT11 TANC1 TBX21 TGM3 THBS1 TMEM205 TNF TNS2 TRIM56 TRPC5 TRPM6 VAMP5 WARS1 WDFY3

Column: AGE-50-217-s008.xlsx-bmYC_HC_sig-Unnamed_8
Caption: of significantly differentially expressed genes was identified between Yakutian cattle and Holstein cattle (Table **S6**)  Table S6 Summary of genes significantly differentially expressed between Yakutian cattle and Holstein cattle  Click here for additional data file
Genes (1271): A2M AATF ABCA1 ABCA13 ABCA5 ABCA6 ABCA7 ABCA9 ABCC3 ABCG1 ABHD14B ABHD15 ABHD2 ABHD5 ABHD6 ABI3 ABTB3 ACER3 ACOD1 ACOT7 ACOX1 ACP2 ACSF2 ACSL6 ACSS3 ACVR1B ADA ADAM19 ADAM28 ADAMDEC1 ADAP2 ADD2 ADGRE1 ADGRE3 ADGRE5 ADGRG3 ADORA3 AFAP1L2 AFF1 AGAP2 AGAP3 AGO4 AJM1 ALOX12 ALOX15 ALOX5 ALPK1 ALPK2 ALPK3 AMER1 AMPD3 ANG ANGPTL4 ANKFY1 ANKRD11 ANKRD22 ANKRD33B ANKRD54 ANXA1 ANXA8L1 AOC2 AOX1 APH1B APLP1 APOL3 APOLD1 ARAP3 ARF5 ARG2 ARHGAP10 ARHGAP21 ARHGAP26 ARHGDIB ARHGEF11 ARHGEF3 ARHGEF40 ARID1A ARID3A ARL11 ARL4C ARPC5L ARRDC2 ARRDC3 ASAP1 ASB2 ASB7 ASF1B ATF3 ATF7IP ATG16L2 ATN1 ATP2B2 ATP5MC3 ATP5PD ATP6V0A4 ATP6V0E2 ATP6V1A ATP8B3 ATP9A ATXN1 AURKA AVEN B3GAT1 B3GNT7 B4GALT1 B4GALT3 BACH1 BACH2 BAIAP3 BATF BCAP31 BCAR3 BCAT2 BCL2L11 BCL6 BCLAF3 BCR BEGAIN BFSP2 BHLHE40 BLTP3B BMX BPI BPNT1 BPTF BRAF BRD4 BRD9 BST1 BTBD2 BTBD6 BTG1 BTG2 C1R C1RL C2 C5AR1 C5AR2 CAB39 CACFD1 CACNA1A CALHM2 CALM1 CAMK1 CAMK2N1 CAMKK1 CAPN3 CAPN5 CAPZA1 CARD6 CARMIL3 CARNMT1 CASP4 CASS4 CAST CATIP CAVIN1 CBS CCDC136 CCDC137 CCDC167 CCDC85C CCDC86 CCDC88A CCDC89 CCKAR CCL14 CCL24 CCL4 CCL5 CCNJL CCPG1 CCR1 CCR3 CCR8 CD101 CD14 CD163 CD164 CD2 CD24 CD247 CD274 CD300A CD300LB CD3D CD3E CD4 CD40LG CD5 CD52 CD55 CD6 CD68 CD82 CD8A CD96 CD99 CDA CDC20 CDC37L1 CDC42EP2 CDC42EP3 CDH24 CDK17 CDK2AP1 CDK2AP2 CDK5R1 CDKN2B CDKN2C CDR2 CDS2 CEBPD CEBPE CELA2A CENPX CFAP184 CHD1 CHD5 CHDH CHMP2B CHRND CHST1 CHST11 CHST12 CHSY1 CIAPIN1 CIPC CITED4 CKS2 CLASP1 CLCF1 CLEC12A CLEC16A CLEC4D CLIP1 CLK4 CLNK CMC1 CMIP CMKLR1 CNOT11 CNOT6L CNOT7 COA3 COL11A2 COL3A1 COMTD1 COPS6 COQ8A CORO6 CPB2 CPD CPEB3 CPEB4 CPLANE2 CPT1A CR2 CREB3L1 CREB3L2 CREBBP CREBL2 CREG1 CREM CRIP1 CRISPLD2 CROT CRTAC1 CRTAM CRYBB1 CRYBG2 CSF2RB CSF3R CSNK1A1 CSNK1G3 CST7 CTBP2 CTNNA1 CTNND1 CTSW CTTNBP2 CUBN CUEDC1 CWC25 CX3CR1 CXCL2 CXCL8 CXCR1 CXCR2 CXCR3 CXCR4 CXCR6 CYB5R2 CYP2W1 CYRIA CYRIB CYTH4 DAAM2 DAGLA DAGLB DAXX DCBLD1 DCSTAMP DCTN4 DDX39A DDX6 DEF8 DELE1 DENND11 DENND5A DGAT2 DHCR7 DHRS12 DHRS9 DHX34 DIXDC1 DLG3 DLG5 DLGAP3 DLL1 DNAH17 DNAH9 DNAJB9 DNMBP DOCK5 DOCK8 DPYD DPYS DTNB DUSP16 DUSP2 DYNLL1 E2F1 E2F2 E2F3 EAF1 EBF4 ECE1 ECM1 EDF1 EEPD1 EFHB EGR2 EHD2 EIF3G EIF3H EIF3I EIF4E3 EIF4G3 ELAPOR2 ELL ELL2 ENHO ENPP5 ENTPD1 ENTPD2 EP300 EPAS1 EPB41L3 EPB41L4A EPG5 EPSTI1 ERGIC3 ERMP1 ERN1 ERO1B ESPNL ETS2 ETV6 EVI2A EXOC1 EXOC3L4 EYA3 EZH2 F5 FABP3 FAM107A FAM20A FAM8A1 FAS FASLG FBN1 FBP1 FBXL3 FBXL5 FBXO38 FCAR FCGR2B FDFT1 FDPS FEM1C FEN1 FGD6 FGFR1OP2 FGL2 FGR FHIP1B FHL2 FILIP1 FIP1L1 FKBP4 FKBP5 FN1 FNDC3B FNIP2 FOSL2 FOXK2 FOXM1 FOXO3 FOXS1 FUBP1 FUCA1 FURIN FXYD3 FXYD7 FYB1 FYN G0S2 GAB3 GADD45A GALNT1 GAMT GANC GAPVD1 GAS6 GAS7 GATA1 GBE1 GBGT1 GBP4 GDF11 GDI1 GDPD5 GFI1 GFI1B GGT7 GIMAP4 GIMAP5 GIMAP7 GIN1 GLG1 GLOD4 GLT1D1 GLUL GNAL GNG7 GOLT1A GPAT3 GPATCH8 GPCPD1 GPHN GPR35 GPR4 GPT2 GPX3 GREB1 GRIN3A GRK5 GRPEL1 GSAP GSN GSTO1 GSTP1 GUK1 GYS1 GZMB GZMM H2AX H2AZ2 HACL2 HCST HDAC4 HEATR5B HEBP1 HELZ HEPACAM2 HERC1 HERC5 HIC1 HIP1 HIPK3 HIVEP3 HK2 HMGA1 HNMT HOPX HPCA HPGD HPSE HRH2 HRH4 HSP90AB1 HSPA13 HSPB2 IDH3B IDO1 IER5 IFIT1 IFIT2 IFIT3 IFIT5 IFNAR1 IFNAR2 IFNGR1 IFRD1 IFT74 IGF1R IGF2 IGF2R IGFBP1 IGFBP4 IGFBP7 IGHMBP2 IGIP IGSF6 IL12B IL12RB1 IL13RA1 IL15 IL17C IL18RAP IL1B IL1R2 IL1RAP IL22RA2 IL27RA IL2RB IL5RA IL6R IL9R ILF2 INO80E IP6K1 IQGAP1 IQSEC1 IRS2 ISG15 ITGA9 ITGAD ITGB3BP ITPKA ITPR1 ITPR2 ITPRIP JAK2 JAKMIP1 JMJD1C JUN KAT2B KAT6A KBTBD7 KCNJ16 KCNJ2 KCNK1 KCNS1 KCTD12 KCTD15 KCTD17 KDELR2 KDM1B KDM3B KDM4A KDM4B KDM5A KDM5B KDM6B KIAA0232 KIAA0513 KIF18B KIF1B KIF22 KIF2C KIFC1 KIR2DL5A KIR2DS1 KIR3DS1 KLF6 KLHDC8B KLHL14 KLHL36 KLHL8 KLK1 KLRG1 KMT2D KPNA1 KPNA7 KREMEN1 KREMEN2 KRR1 KYNU LACTB LAG3 LAMP2 LAP3 LAPTM4B LAT LAX1 LCK LCP1 LDLRAP1 LGALSL LIG1 LIPM LITAF LONRF3 LPCAT2 LPCAT4 LPIN2 LPXN LRATD2 LRIF1 LRP1 LRRC1 LRRC20 LRRC63 LRRK2 LSM2 LSS LTBP1 LTN1 LURAP1L LXN LY75 LYN LYRM4 LYST MAB21L3 MACROH2A1 MAD2L2 MAEA MAFB MAFG MAG MAK MAML2 MAN1B1 MANF MAOA MAP3K3 MAP3K9 MAP4K4 MAPK14 MAPK6 MARCHF6 MARCHF7 MARCHF9 MARCKS MARCKSL1 MARCO MBP MCF2L2 MCL1 MCM3 MCTP2 MCU ME2 MED13L MEFV MEGF8 MEGF9 MFHAS1 MFSD6L MGAM MGAT4B MICAL1 MIDN MIF MISP3 MKNK1 MKRN1 MLKL MLXIP MMP25 MMUT MNT MOB2 MOV10 MPO MPZL3 MR1 MRPL34 MRPL52 MRPL9 MRPS24 MRTFB MSC MSMB MT-CO3 MT-ND4L MT1E MT2A MTA2 MTDH MUC13 MX2 MXD1 MYBPH MYDGF MYL12A MYLIP N4BP2 NAA38 NAIP NANS NAXE NBR1 NCK2 NCOA2 NCOA4 NCR1 NCR3 NDRG1 NDUFA13 NECAB2 NENF NEU3 NF1 NFASC NFE2 NFE2L2 NFIL3 NFKBIA NHEJ1 NHERF4 NIBAN1 NIN NIPSNAP1 NKG7 NLRP12 NLRP3 NOAZFP NOD2 NOS1AP NOTCH1 NOTCH2 NOTCH3 NPC1 NPDC1 NRG1 NRP2 NRROS NT5M NTAN1 NTF3 NUCB2 NUDT16 NUDT3 NUDT7 NUMA1 NUMB NUP98 NUPR1 NUTF2 NXT1 NYX OASL OBSL1 ODAD1 ODAD4 OGFRL1 OGN OSBPL2 OSBPL6 OSBPL8 OSCAR OSCP1 OSTM1 OTOA OXER1 P2RY10 P2RY11 P2RY12 P2RY13 P2RY14 PACSIN2 PALM3 PAM PAPSS2 PBX4 PBXIP1 PCBD1 PCBP4 PCDHGA8 PDCD1 PDE4B PDE9A PDGFB PDK4 PEAK3 PFKFB3 PFKFB4 PFKP PGS1 PHACTR1 PHACTR2 PHF19 PHF20L1 PI4K2A PIANP PICALM PIGB PIGR PIGV PIK3CD PIK3CG PIK3R6 PIP5K1C PIR PLA2G4A PLAUR PLB1 PLBD1 PLD3 PLEK PLEKHA6 PLEKHF1 PLEKHF2 PLEKHG3 PLEKHM1 PLPP6 PLXNA2 PMEPA1 PML PODNL1 POLR3K PPARD PPIB PPM1D PPM1F PPP1R3B PPP1R3D PPP3CA PRDM16 PRDX1 PREX1 PRF1 PRKAA1 PRKCG PRKCH PRKCQ PRKD2 PRKRIP1 PRR14L PRRC2B PRRC2C PRRG2 PRSS23 PRSS8 PSEN1 PSEN2 PSMB1 PSMB10 PSMB2 PSMB9 PSMC6 PSME1 PSME2 PSMG3 PSMG4 PSTPIP2 PTAFR PTGDR2 PTH1R PTK2B PTPMT1 PTPN7 PTPRF PTPRR PTX3 PUS10 PVRIG PXK PXN PYCR2 PYGM QRICH2 QSOX1 RAB11FIP1 RAB14 RAB20 RAB22A RAB31 RAB3D RAB3IP RAB8B RALGDS RANBP9 RASAL3 RASD1 RASD2 RASSF1 RASSF2 RBM47 RBSN RCAN2 RCN3 RD3 RERE RFFL RFLNB RGS3 RHEX RHOC RHOD RHOF RIC1 RILPL1 RIN1 RIPOR2 RIT1 RLIM RNF139 RNF149 RNF24 RNGTT ROCK2 RORA RP2 RPL10 RPL10A RPL12 RPL14 RPL19 RPL23A RPL24 RPL27 RPL31 RPL35 RPL38 RPL8 RPLP0 RPLP1 RPLP2 RPS10 RPS12 RPS13 RPS14 RPS15 RPS16 RPS18 RPS19 RPS26 RPS28 RPS3 RPS6 RPS8 RPUSD4 RREB1 RTP4 RUBCNL RUNX3 RXRA RYR1 S100A10 S100A13 S100A16 S1PR2 S1PR5 SAG SAMD3 SAMD4B SAMD9 SAMSN1 SAT1 SAXO1 SBNO2 SCAP SCARB1 SCARF2 SCG5 SCLY SCML4 SCN1B SCUBE3 SDCBP SDHAF2 SDS SEC23IP SELL SEMA4D SEMA7A SENP2 SEPTIN1 SEPTIN4 SEPTIN9 SERF1A SERINC1 SERINC3 SERPINB2 SERPINB6 SERPINE1 SFXN3 SGK1 SGPP1 SH2D2A SH3BGRL SH3BP1 SHROOM4 SIRPA SIRPB1 SIT1 SIVA1 SKA3 SKAP1 SKAP2 SLA SLAMF1 SLAMF6 SLAMF7 SLC11A1 SLC13A5 SLC16A11 SLC16A12 SLC16A14 SLC16A6 SLC16A9 SLC18B1 SLC1A1 SLC22A14 SLC25A23 SLC25A33 SLC25A37 SLC26A8 SLC28A3 SLC29A4 SLC2A1 SLC2A4RG SLC2A9 SLC30A1 SLC30A4 SLC35A5 SLC35E2B SLC36A1 SLC40A1 SLC45A3 SLC45A4 SLC49A4 SLC6A4 SLC6A6 SLC7A1 SLC7A7 SLC8A1 SLC8B1 SLCO3A1 SLCO4A1 SLX9 SMAP2 SMCR8 SMPD3 SMPDL3A SMUG1 SMURF1 SNN SNRK SNRPC SNU13 SNX18 SNX27 SOAT1 SOCS3 SOD2 SORL1 SOX15 SPAG7 SPAG9 SPATA6 SPECC1 SPIDR SPN SPR SPTB SRGAP3 SRGN SSBP3 SSBP4 SSH2 SSR4 ST3GAL2 ST3GAL4 ST8SIA4 STAT2 STAT5B STAU1 STEAP4 STIM1 STIP1 STK38L STK40 STN1 STRIP2 STX6 STX8 STXBP3 SUB1 SVIL SWT1 SYK SYNGR1 SYNGR4 SYNJ1 SYPL1 SYT11 SYT4 SYTL3 TAB2 TAF2 TAMALIN TANC1 TANK TAPT1 TARM1 TBC1D10A TBC1D14 TBC1D2 TBC1D23 TBCEL TBKBP1 TBL1X TBX21 TCF19 TCF7L2 TCN1 TDRD7 TEC TESC TESK1 TESK2 TET2 TFB1M TFEC TG TGFA TGFBI TGFBR2 TGIF1 TGM1 TGM3 THAP11 THAP5 THBD THBS1 THEMIS2 TIAM1 TIAM2 TLE5 TLR2 TLR8 TM2D3 TMCC1 TMEM129 TMEM131 TMEM144 TMEM198 TMEM201 TMEM204 TMEM205 TMEM216 TMEM40 TMIGD2 TMUB1 TMX3 TNF TNFAIP2 TNFAIP6 TNFRSF1B TNK1 TNRC18 TNRC6A TNS2 TNS3 TOGARAM1 TOP1 TOR3A TP53I13 TP73 TPCN2 TPM2 TPRN TRAF1 TRAPPC11 TRERF1 TRIB1 TRIM24 TRIM56 TRIOBP TRMT9B TRPC5 TRPM4 TRPM6 TRPM7 TSC22D3 TSPAN5 TTC38 TTC7A TTLL1 TUBB TUT7 TXNIP U2AF1 UAP1 UBA52 UBAP1 UBASH3A UBE2G1 UBE2H UBE2R2 UBE2S UBE2W UBE4A UBL4A UBLCP1 UCK1 UHRF1 ULK1 UQCC3 USP32 USP33 VAMP5 VANGL1 VAT1L VCAN VLDLR VMP1 VNN2 VPS26A VPS37D VPS39 VPS4B VPS50 VSIR VWA1 VWA3B WARS1 WASF2 WASHC4 WDFY3 WDR45B WDR5 WDR59 WIPF1 WLS XBP1 XDH XPO6 XRN1 XYLT2 YWHAQ ZBP1 ZCCHC3 ZDHHC14 ZDHHC18 ZDHHC2 ZFP36 ZFP36L1 ZFPM1 ZFYVE28 ZHX1 ZMYND10 ZNF174 ZNF217 ZNF584 ZNF609 ZNF629 ZNF746 ZNF772 ZNF8 ZNF821 ZNFX1 ZNHIT1 ZNHIT3 ZZEF1

Column: AGE-50-217-s008.xlsx-bmYC_HC_sig-Unnamed_9
Genes (1286): A2M AATF ABCA1 ABCA13 ABCA5 ABCA6 ABCA7 ABCA9 ABCC3 ABCC4 ABCG1 ABHD14B ABHD15 ABHD2 ABHD5 ABHD6 ABI3 ABTB3 ACER3 ACOD1 ACOT7 ACOX1 ACP2 ACSF2 ACSL6 ACSS3 ACTMAP ACVR1B ADA ADAM19 ADAM28 ADAMDEC1 ADAP2 ADD2 ADGRE1 ADGRE3 ADGRE5 ADGRG1 ADGRG3 ADORA3 AFAP1L2 AFF1 AGAP2 AGAP3 AGO4 AJM1 AKAP13 ALOX12 ALOX15 ALOX5 ALPK1 ALPK2 ALPK3 AMER1 AMPD3 ANG ANGPTL4 ANKFY1 ANKRD11 ANKRD22 ANKRD33B ANKRD54 ANXA1 ANXA8L1 AOC2 AOX1 APH1B APLP1 APOBEC3H APOL3 APOLD1 ARAP3 ARF5 ARG2 ARHGAP10 ARHGAP21 ARHGAP26 ARHGDIB ARHGEF11 ARHGEF3 ARHGEF40 ARID1A ARID3A ARL11 ARL4C ARPC5L ARRDC2 ARRDC3 ASAP1 ASB2 ASB7 ASF1B ATF3 ATF7IP ATG16L2 ATG2A ATN1 ATP2B2 ATP5MC3 ATP5MGL ATP5PD ATP6V0A4 ATP6V0E2 ATP6V1A ATP8B3 ATP9A ATXN1 AURKA AVEN B3GAT1 B3GNT7 B4GALT1 B4GALT3 BACH1 BACH2 BAIAP3 BATF BCAP31 BCAR3 BCAT2 BCL2L11 BCL6 BCLAF3 BCR BEGAIN BFSP2 BHLHE40 BLTP3B BMX BPI BPNT1 BPTF BRAF BRD4 BRD9 BST1 BST2 BTBD2 BTBD6 BTG1 BTG2 C10orf105 C12orf57 C12orf75 C19orf53 C1R C1RL C1orf50 C2 C20orf96 C2orf68 C3orf38 C5AR1 C5AR2 C6orf136 C6orf89 CAB39 CACFD1 CACNA1A CALHM2 CALM1 CAMK1 CAMK2N1 CAMKK1 CAPN3 CAPN5 CARD6 CARMIL3 CARNMT1 CASP5 CASS4 CAST CATIP CAVIN1 CCDC136 CCDC137 CCDC167 CCDC85C CCDC86 CCDC88A CCDC89 CCKAR CCL14 CCL24 CCL4L2 CCL5 CCNJL CCPG1 CCR1 CCR3 CCR8 CD101 CD14 CD163 CD164 CD2 CD24 CD247 CD274 CD300A CD300LB CD300LD CD3D CD3E CD4 CD40LG CD5 CD52 CD55 CD6 CD68 CD82 CD8A CD96 CD99 CDA CDC20 CDC37L1 CDC42EP2 CDC42EP3 CDH24 CDK17 CDK2AP1 CDK2AP2 CDK5R1 CDKN2B CDKN2C CDR2 CDS2 CEBPE CELA2B CENPVL3 CENPX CFAP184 CHD1 CHD5 CHDH CHMP2B CHRND CHST1 CHST11 CHST12 CHSY1 CIAPIN1 CIDEA CITED4 CKS2 CLASP1 CLCF1 CLEC12A CLEC16A CLEC4D CLIP1 CLK4 CLNK CMA1 CMC1 CMIP CMKLR1 CNOT11 CNOT6L CNOT7 COA3 COL11A2 COL3A1 COMTD1 COPS6 COQ8A CORO6 CPB2 CPD CPEB3 CPEB4 CPLANE2 CPT1A CR2 CREB3L1 CREB3L2 CREBBP CREBL2 CREG1 CREM CRIP1 CRISPLD2 CROT CRTAC1 CRTAM CRYBB1 CRYBG2 CSF2RA CSF2RB CSF3R CSNK1A1 CSNK1G3 CST7 CTBP2 CTNNA1 CTNND1 CTSW CTTNBP2 CUBN CUEDC1 CWC25 CX3CR1 CXCL2 CXCL8 CXCR1 CXCR3 CXCR4 CXCR6 CYB5R2 CYP2W1 CYRIA CYRIB CYTH4 DAAM2 DAGLA DAGLB DAXX DCBLD1 DCSTAMP DCTN4 DDX39A DDX6 DEF8 DELE1 DENND11 DENND5A DGAT2 DHCR7 DHRS12 DHRS9 DHX34 DIXDC1 DLG3 DLG5 DLGAP3 DLL1 DNAH17 DNAJB9 DNMBP DOCK5 DOCK8 DPYD DPYS DTNB DUSP16 DUSP2 DYNLL1 E2F1 E2F2 E2F3 EAF1 EBF4 ECE1 ECM1 EDF1 EEPD1 EFHB EGR2 EHD2 EIF3G EIF3H EIF3I EIF4E3 EIF4G3 ELAPOR2 ELL ELL2 ENHO ENPP5 ENTPD2 EP300 EPAS1 EPB41L3 EPB41L4A EPG5 EPSTI1 ERGIC3 ERMP1 ERN1 ERO1B ESPNL ETS2 ETV6 EVI2A EXOC1 EXOC3L4 EYA3 EZH2 F5 FAM107A FAM111A FAM20A FAM8A1 FAS FASLG FBN1 FBP1 FBRS FBXL3 FBXL5 FBXO38 FCAR FCGR2B FDFT1 FEM1C FEN1 FGD6 FGFR1OP2 FGL2 FGR FHIP1B FHL2 FILIP1 FIP1L1 FIRRM FKBP4 FKBP5 FN1 FNDC3B FNIP2 FOSL2 FOXK2 FOXM1 FOXO3 FOXS1 FUBP1 FUCA1 FURIN FXYD3 FXYD7 FYB1 FYN G0S2 GAB3 GAB4 GADD45A GALNT1 GAMT GANC GAPVD1 GAS6 GAS7 GATA1 GBE1 GBGT1 GBP3 GBP7 GDF11 GDI1 GDPD5 GFI1 GFI1B GGT7 GIMAP1 GIMAP1-GIMAP5 GIMAP4 GIMAP7 GIN1 GLG1 GLOD4 GLT1D1 GLUL GNAL GNG7 GNLY GOLT1A GPAT3 GPATCH8 GPCPD1 GPHN GPR35 GPR4 GPT2 GPX3 GREB1 GRIN3A GRK5 GRPEL1 GSAP GSN GSTO1 GSTP1 GUK1 GYS1 GZMB GZMH GZMM H2AX H2AZ2 H3C6 HACL2 HAPSTR1 HCAR2 HCST HDAC4 HEATR5B HEBP1 HELZ HEPACAM2 HERC1 HERC5 HIC1 HIP1 HIPK3 HIVEP3 HK2 HMGA1 HNMT HOPX HPCA HPGD HPSE HRH2 HRH4 HSPA13 HSPB2 IDH3B IDO1 IER5 IFIT1 IFIT2 IFIT3 IFIT5 IFNAR1 IFNAR2 IFNGR1 IFRD1 IFT74 IGF1R IGF2 IGF2R IGFBP1 IGFBP4 IGFBP7 IGHMBP2 IGIP IGSF6 IL12B IL12RB1 IL13RA1 IL15 IL15RA IL17C IL18RAP IL1B IL1R2 IL1RAP IL22RA2 IL27RA IL2RB IL5RA IL6R IL9R ILF2 INO80E IP6K1 IQGAP1 IQSEC1 IRS2 ISG15 ITGA9 ITGAD ITGB3BP ITPKA ITPR1 ITPR2 ITPRIP JAK2 JAKMIP1 JMJD1C JUN KAT2B KAT6A KBTBD7 KCNJ16 KCNJ2 KCNK1 KCNS1 KCTD12 KCTD15 KCTD17 KDELR2 KDM1B KDM3B KDM4B KDM5A KDM5B KDM6B KIAA0232 KIAA0513 KIF18B KIF1B KIF22 KIF2C KIFC1 KLF17 KLF6 KLHDC8B KLHL14 KLHL36 KLHL8 KLK1 KLRG1 KMT2D KPNA1 KPNA7 KREMEN1 KREMEN2 KRR1 KYNU LACTB LAG3 LAMP2 LAP3 LAPTM4B LAT LAX1 LCK LCP1 LDLRAP1 LGALSL LIG1 LILRB4 LIPM LITAF LOC102724560 LOC102724594 LOC400499 LONRF3 LPCAT2 LPCAT4 LPIN2 LPXN LRATD2 LRIF1 LRP1 LRRC1 LRRC20 LRRC63 LRRK2 LSM2 LSS LTBP1 LTN1 LURAP1L LXN LY75-CD302 LYN LYRM4 LYST MAB21L3 MACROH2A1 MAD2L2 MAEA MAFB MAFG MAG MAK MAML2 MAN1B1 MANF MAOA MAP3K3 MAP3K9 MAP4K4 MAPK14 MAPK6 MARCHF6 MARCHF7 MARCHF9 MARCKS MARCKSL1 MARCO MBP MCF2L2 MCL1 MCM3 MCTP2 MCU ME2 MED13L MEFV MEGF8 MEGF9 MFHAS1 MFSD6L MGAM MGAT4B MICAL1 MICOS13 MIDN MIF MISP3 MKNK1 MKRN1 MLKL MLXIP MMP25 MMUT MNT MOB2 MOV10 MPO MPZL3 MR1 MRGPRD MRPL34 MRPL52 MRPL9 MRPS24 MRTFB MSC MSMB MT1G MTA2 MTDH MTRFR MUC13 MX2 MXD1 MYADM MYBPH MYDGF MYL12A MYLIP N4BP2 NAA38 NAIP NANS NAXE NBR1 NCK2 NCOA2 NCOA4 NCR1 NCR3 NDRG1 NDUFA13 NECAB2 NENF NEU3 NF1 NFASC NFE2 NFE2L2 NFIL3 NFKBIA NHEJ1 NHERF4 NIBAN1 NIN NIPSNAP1 NKG7 NLRP12 NLRP13 NLRP3 NOAZFP NOD2 NOS1AP NOTCH1 NOTCH2 NOTCH3 NPC1 NPDC1 NRG1 NRP2 NRROS NT5M NTAN1 NTF3 NUCB2 NUDT16 NUDT3 NUDT7 NUMA1 NUMB NUP98 NUPR1 NUTF2 NXT1 NYX OASL OBSL1 ODAD1 ODAD4 OGFRL1 OGN OSBPL2 OSBPL6 OSBPL8 OSCAR OSCP1 OSTM1 OTOA OXER1 P2RY10 P2RY11 P2RY12 P2RY13 P2RY14 PACSIN2 PALM3 PAM PAPSS2 PBX4 PBXIP1 PCBD1 PCBP4 PCDHGC3 PDCD1 PDE4B PDE9A PDGFB PDK4 PEAK3 PFKFB3 PFKFB4 PFKP PGCKA1 PGS1 PHACTR1 PHACTR2 PHF19 PHF20L1 PIANP PICALM PIGB PIGR PIGV PIK3CD PIK3CG PIK3R6 PIP5K1C PIR PLA2G4A PLAUR PLB1 PLBD1 PLD3 PLEK PLEKHA6 PLEKHF1 PLEKHF2 PLEKHG3 PLEKHM1 PLPP6 PLXNA2 PMEPA1 PML PODNL1 POLR3K PPARD PPIB PPM1D PPM1F PPP1R3B PPP1R3D PPP3CA PRDM16 PRDX1 PREX1 PRF1 PRKAA1 PRKCG PRKCH PRKCQ PRKD2 PRKRIP1 PRODH PRR14L PRRC2C PRRG2 PRSS23 PRSS8 PSEN1 PSEN2 PSMB1 PSMB2 PSMB9 PSMC6 PSME1 PSME2 PSMG3 PSMG4 PSTPIP2 PTAFR PTGDR2 PTH1R PTK2B PTPMT1 PTPN7 PTPRF PTPRJ PTPRR PTX3 PUS10 PVRIG PXK PXN PYGM QRICH2 QSOX1 RAB11FIP1 RAB14 RAB20 RAB22A RAB31 RAB3D RAB44 RAB8B RAET1G RANBP1 RANBP9 RASAL3 RASD1 RASD2 RASSF1 RASSF2 RBM47 RBSN RCAN2 RCN3 RD3 RERE RFFL RFLNB RGS3 RHEX RHOC RHOD RHOF RIC1 RILPL1 RIN1 RIT1 RLIM RNF139 RNF149 RNF24 RNGTT ROCK2 RORA RP2 RPL10A RPL12 RPL14 RPL19 RPL24 RPL35 RPLP1 RPLP2 RPS10 RPS12 RPS15 RPS18 RPS19 RPS28 RPS3 RPS6 RPUSD4 RREB1 RTP4 RUBCNL RUNX3 RUSC1 RXRA RYR1 S100A10 S100A13 S100A16 S1PR2 S1PR5 SAG SAMD3 SAMD4B SAMD9 SAMSN1 SAT1 SAXO1 SBNO2 SCAP SCARB1 SCARF2 SCG5 SCLY SCML4 SCN1B SCUBE3 SDCBP SDHAF2 SDS SEC23IP SELL SEMA4D SEMA7A SENP2 SEPTIN1 SEPTIN4 SEPTIN9 SERF1B SERINC1 SERINC3 SERPINB2 SERPINB6 SERPINE1 SFXN3 SGK1 SGPP1 SH2D2A SH3BGRL SHROOM4 SIGLEC14 SIGLEC6 SIGLEC8 SIRPB1 SIRPB2 SIT1 SIVA1 SKA3 SKAP1 SKAP2 SLA SLAMF1 SLAMF6 SLAMF7 SLC11A1 SLC13A5 SLC16A11 SLC16A12 SLC16A14 SLC16A6 SLC16A9 SLC18B1 SLC1A1 SLC22A14 SLC25A23 SLC25A33 SLC25A37 SLC26A8 SLC28A3 SLC29A4 SLC2A1 SLC2A4RG SLC2A9 SLC30A1 SLC30A4 SLC35A5 SLC36A1 SLC40A1 SLC45A3 SLC45A4 SLC49A4 SLC6A4 SLC6A6 SLC7A1 SLC7A7 SLC8A1 SLC8B1 SLCO3A1 SLCO4A1 SLX9 SMAP2 SMCR8 SMPD3 SMPDL3A SMUG1 SMURF1 SNN SNRK SNRPC SNU13 SNX13 SNX18 SNX27 SOAT1 SOCS3 SORL1 SOX15 SPAG7 SPAG9 SPATA6 SPECC1 SPIDR SPN SPR SPTB SRGAP3 SRGN SSBP3 SSBP4 SSH2 SSR4 ST3GAL2 ST3GAL4 ST8SIA4 STARD9 STAT2 STAT5B STAU1 STEAP4 STIM1 STIP1 STK38L STK40 STN1 STRIP2 STX6 STX8 STXBP3 SUB1 SVIL SWT1 SYK SYNGR1 SYNGR4 SYNJ1 SYPL1 SYT11 SYT4 SYTL3 TAB2 TAF2 TAMALIN TANC1 TANK TAPT1 TARM1 TBC1D10A TBC1D14 TBC1D2 TBC1D23 TBKBP1 TBL1Y TBX21 TCF19 TCF7L2 TCN1 TDRD7 TEC TESC TESK1 TESK2 TET2 TFB1M TFEC TG TGFA TGFBI TGFBR2 TGIF1 TGM1 TGM3 THAP11 THAP5 THBD THBS1 THEMIS2 TIAM1 TIAM2 TLE5 TLR2 TM2D3 TMCC1 TMEM129 TMEM131 TMEM144 TMEM198 TMEM201 TMEM204 TMEM205 TMEM216 TMEM40 TMIGD2 TMUB1 TMX3 TNF TNFAIP2 TNFAIP6 TNFRSF1B TNK1 TNRC18 TNRC6A TNS2 TNS3 TOGARAM1 TOP1 TOR3A TP53I13 TP73 TPCN2 TPM2 TPRN TRAF1 TRAPPC11 TRERF1 TRIB1 TRIM24 TRIM56 TRIOBP TRMT9B TRPC5 TRPM4 TRPM6 TRPM7 TSC22D3 TSPAN5 TTC38 TTC7A TTLL1 TUBB TUT7 TXNIP UAP1 UBA52 UBAP1 UBASH3A UBE2G1 UBE2H UBE2R2 UBE2S UBE4A UBL4A UBLCP1 UCK1 UHRF1 ULK1 UQCC3 USP32 USP33 VAMP5 VANGL1 VAT1L VCAN VLDLR VMP1 VNN2 VPS26A VPS37D VPS39 VPS4B VPS50 VSIR VWA1 VWA3B WARS1 WASF2 WASHC4 WDFY3 WDR45B WDR5 WDR59 WIPF1 WLS XBP1 XDH XPO6 XRN1 XYLT2 YWHAQ ZBP1 ZCCHC3 ZDHHC14 ZDHHC18 ZDHHC2 ZFP36 ZFP36L1 ZFPM1 ZFYVE28 ZHX1 ZMYND10 ZNF174 ZNF217 ZNF487 ZNF584 ZNF609 ZNF629 ZNF746 ZNF772 ZNF821 ZNF839 ZNFX1 ZNHIT1 ZNHIT3 ZZEF1

Column: AGE-50-217-s013.xlsx-bmFC_HC_sig-Unnamed_8
Caption: Between Finncattle and Holstein cattle, we observed 250 significantly differentially expressed transcripts (Table **S11**)  Table S11 Summary of significantly genes differentially expressed between Northern Finncattle and Holstein cattle  Click here for additional data file
Genes (217): ABHD2 ACHE ACOD1 ACSF2 ADAM19 ADAP2 ADGRE1 ADGRE3 AFF1 ALAD ALOX15 ALOX5 ALPK1 AMPD3 ANKFY1 ARAP3 ARHGEF11 ASB2 ATF3 ATF7IP AURKC BACH1 BAIAP3 BCL6 BCR BTG2 C1R C1RL C5AR1 CAMK1 CASP4 CASS4 CCL3 CD101 CD164 CD300A CD55 CDC42EP3 CDS2 CHDH CLNK CPD CPNE7 CREBL2 CREM CRISPLD2 CTBP2 CTSW CUEDC1 CXCR2 CYB5R2 CYRIA DAGLB DCBLD1 DENND11 DHRS9 DIXDC1 DNAH9 EGR2 ELF3 ELL ELL2 ENG ENPP5 EPAS1 ESPNL ETS2 EXOC3L4 FAM170A FAM8A1 FAS FBP1 FGD6 FHIP2B FOS FOSL2 FURIN FXYD3 GAB3 GAS6 GDPD5 GGT7 GP5 GPAT3 GSAP GSDMA GZMM HBQ1 HERC1 HIC1 HPGD IER5 IFI27 IFI6 IFIT3 IFNAR1 IFNAR2 IFNGR1 IFRD2 IGHMBP2 IGSF6 IL1B IL1RAP IL5RA IQSEC1 IRF1 ITGA9 JCAD JUN KCNJ2 KCTD12 KDM4B KDM6B KREMEN1 KRT72 LAT LAX1 LCK LCP1 LITAF LONRF3 LPIN2 LRRC63 LYN LYST MARCKS MARCKSL1 MBP MCL1 MCTP2 MED13L MNT MPO MT-ND4L MXD1 NAIP NDRG1 NFKBIA NIBAN1 NLRP12 NOS1AP NOTCH1 NOTCH2 NOTCH3 NUDT3 OCSTAMP OTOA P2RY13 PAPSS2 PDCD1 PDE4B PGAP6 PI4K2A PIANP PLAUR PLD3 PLEK PLEKHF1 PLEKHG3 PPM1F PREX1 PRR5L PXK PXN RAB11FIP1 RAB31 RBM47 REM2 RFLNB RFX2 RGS2 RIPOR2 RNF149 RNF24 RORA RUBCNL SDCBP SELE SELL SEMA7A SEPTIN1 SERPINE1 SGK1 SH2D2A SHROOM4 SIRPA SLAMF6 SLC16A12 SLC16A6 SLC25A37 SLC25A39 SLC28A3 SLC2A9 SLC45A4 SLC6A6 SMPDL3A SNN SNRK SNX18 SORL1 SSH2 STEAP4 STX6 TAPT1 TEC THBD TMEM198 TMIGD2 TP53I13 TRIB1 TRPM4 TSC22D3 ULK1 WDFY3 WDR45B WLS ZFP36

Column: AGE-50-217-s013.xlsx-bmFC_HC_sig-Unnamed_9
Genes (228): ABHD2 ACHE ACOD1 ACSF2 ADAM19 ADAP2 ADGRE1 ADGRE3 ADGRG1 AFF1 ALAD ALOX15 ALOX5 ALPK1 AMPD3 ANKFY1 APOBEC3B ARAP3 ARHGEF11 ASB2 ATF3 ATF7IP AURKC BACH1 BAIAP3 BCL6 BCR BTG2 C1R C1RL C5AR1 CAMK1 CASP5 CASS4 CCL3 CD101 CD164 CD300A CD300LD CD55 CDC42EP3 CDS2 CHDH CLNK CPD CPNE7 CREBL2 CREM CRISPLD2 CTBP2 CTSW CUEDC1 CXCR1 CYB5R2 CYRIA DAGLB DCBLD1 DENND11 DHRS9 DIXDC1 EGR2 ELF3 ELL ELL2 ENG ENPP5 EPAS1 ESPNL ETS2 EXOC3L4 FAM170A FAM8A1 FAS FBP1 FGD6 FHIP2B FLVCR2 FOS FOSL2 FURIN FXYD3 GAB3 GAS6 GBP2 GBP7 GDPD5 GGT7 GNLY GP5 GPAT3 GSAP GSDMA GZMM HBQ1 HERC1 HIC1 HPGD IER5 IFI27 IFI6 IFIT3 IFNAR1 IFNAR2 IFNGR1 IFRD2 IGHMBP2 IGSF6 IL15RA IL1B IL1RAP IL5RA IQSEC1 IRF1 ITGA9 JCAD JUN KCNJ2 KCTD12 KDM4B KDM6B KLF17 KREMEN1 KRT72 LAT LAX1 LCK LCP1 LILRB4 LITAF LOC400499 LONRF3 LPIN2 LRRC63 LYN LYST MARCKS MARCKSL1 MBP MCL1 MCTP2 MED13L MNT MPO MXD1 NAIP NDRG1 NFKBIA NIBAN1 NLRP12 NLRP13 NOS1AP NOTCH1 NOTCH2 NOTCH3 NUDT3 OCSTAMP OTOA P2RY13 PAPSS2 PDCD1 PDE4B PGAP6 PIANP PLAUR PLD3 PLEK PLEKHF1 PLEKHG3 PPM1F PREX1 PRR5L PTPRJ PXK PXN RAB11FIP1 RAB31 RBM47 REM2 RFLNB RFX2 RGS2 RNF149 RNF24 RORA RUBCNL SDCBP SELE SELL SEMA7A SEPTIN1 SERPINE1 SGK1 SH2D2A SHROOM4 SIGLEC14 SIRPB1 SIRPB2 SLAMF6 SLC16A12 SLC16A6 SLC25A37 SLC25A39 SLC28A3 SLC2A9 SLC45A4 SLC6A6 SMPDL3A SNN SNRK SNX18 SORL1 SSH2 STEAP4 STX6 TAPT1 TEC THBD TMEM198 TMIGD2 TP53I13 TRIB1 TRPM4 TSC22D3 ULK1 WDFY3 WDR45B WLS ZFP36
